Paper: PMC11557953
Source: Rummagene, which extracts columns of genes from supplementary tables. Genes are given as human symbols even where the study used another organism, and not in the table's order.

Column: 41598_2024_78054_MOESM1_ESM.xlsx-Table_S3-Unnamed_1
Genes (1959): CEP55, MAP3K1, PLA2G2D, LHFPL2, ABCA9, TMEM91, EVPL, SMOC1, P2RY10, MEST, CREB5, STXBP1, SMPDL3B, FDPS, KLKB1, DLGAP5, SAMSN1, CCDC8, B4GAT1, LIMK2, PSMC3IP, ACO2, P2RY12, COL4A4, SPINT2, CERT1, CS, ABCB6, GIMAP6, AMIGO1, KIF23, ZNF891, ADD3, IL20RB, TLR8, METTL26, DOCK11, IGSF6, HCLS1, SPDL1, KDM1B, MTMR7, SLC2A5, XK, DDIT4L, DNAH10, PDGFRA, JAKMIP2, TP53I11, CDK15, ZC3H12D, PSTPIP1, CD93, TRERF1, TRNP1, ALDH1A3, ANO8, SLC29A2, CMTM8, TOP6BL, C18orf54, SLC17A9, MSRB1, CBR3, BLVRA, EMILIN2, C8orf82, BORA, ADCY2, TESPA1, F5, LMF1, TENT5A, GRB14, C1QL2, GCDH, TCF15, AK8, AKT2, RELL1, BCKDHB, SGK2, FRMD4B, TMEM177, FGFRL1, DCDC2, COL8A1, COX17, KLC2, AHRR, CD99L2, CD28, PTP4A3, IL10, SPTLC3, PLA2G4A, CLU, COX7C, ALDH4A1, RAB1B, ABRACL, WDR86, PIP4K2C, ME2, SYT2, TIPE2, TNS1, GSC, ADAMTS6, KCNQ1, UCP3, CCNB1, FADS3, TM6SF2, TOP2A, AGXT2, CLPTM1, RAB39A, SLA2, HUNK, YKT6, AARD, REEP2, TYROBP, PLAG1, METTL22, CDS2, ZNF622, ARID3A, UNC13D, DLG2, SERPINB1, CPT2, TBXA2R, UNC5A, IRF6, H2BC21, CHML, ROBO1, UROD, MIEN1, POR, CCDC3, HPGD, LETM1, KDF1, CKAP2L, SOD3, DGKI, PEF1, KCNA6, DRC3, CAMK4, SARDH, BRINP2, FAM91A1, B3GNT8, UQCRFS1, ADAMTSL1, SDHC, GOLGA7B, POLA1, CENPN, NBL1, EXO1, SALL2, FLT3, LRRC17, CTNNBIP1, PAMR1, PSAT1, THEMIS2, KLRK1, GMDS, ATAD5, CIDEB, COX5B, NOBOX, LOX, CENPP, G6PD, CCDC141, FBXO48, NDUFB8, ACSL1, ADCY7, MCM10, LTBP2, SMPDL3A, AP1S2, GPX1, TNS4, BANK1, TCEA3, CDKN2B, NDC80, DUSP8, PLCE1, CCNB3, C5AR1, DHRS4, NRIP2, SYT11, TREH, TTLL1, LONP1, ENTPD3, GPR83, SH3BGR, FCER1G, GALNT7, GCSAM, ATF5, FHIP1B, MED13L, PITX2, BICD1, ALOX5AP, BTBD19, TLDC2, ALDH2, UNC79, PGK1, SLAMF6, HYAL2, ROMO1, SH3BP1, NDUFS6, GIMAP8, LEPR, CDKN1A, TMEM9, EMB, ADGB, HIF3A, AKR1C8, PRKCD, TGFBI, NOS3, MELK, SEMA3G, RNASEK, ENPP6, ARHGAP15, ARFGEF3, VIPR2, FBLN7, MANBA, GMFG, SMAD9, RAB20, MICOS13, AGPAT3, DNAI7, AFF3, SEMA4A, PPP2R1A, PRIMA1, METRNL, MAPK10, NDUFA13, TNFRSF11B, IDI1, IL27RA, HAPLN4, COX7A2, BUB1, MARCHF2, SYCP2L, DNAH1, P2RY14, NTNG2, NOVA1, UQCR11, CHRNE, GCNT2, MT3, FLT1, COL12A1, ABHD11, ETV5, CDC25C, HSD17B12, LINGO4, BPNT2, PRRG1, ACHE, OTUD7A, SLC25A33, PSTPIP2, EXD1, TMEM9B, SNX19, TNFSF18, B4GALNT1, PCBD1, DGAT1, ATP1B1, TDRD1, PIK3AP1, NEMP2, OLFM2, MRPL37, ANLN, ARL11, TMEM200A, ZDHHC22, SMYD3, TOM1L2, SLC7A10, GFRA4, CACNB4, GFRA1, CLNK, CPE, SMPD1, MILR1, CD72, IL17B, SLC15A2, ADAMTS4, MSC, TXK, DYSF, CLTB, RIMKLA, SPTAN1, CFB, IPCEF1, TP53INP2, AK5, MORN5, TGS1, NTRK2, CPM, RIMS1, IMPACT, ABCG1, ITPRIPL2, NDUFAB1, PTPRC, NFAM1, SH3TC2, LTB4R, GIMAP2, CLMN, INSYN1, TASL, FNBP1, RASGEF1C, EPB41L4B, CROCC2, NPTX1, GPIHBP1, EFEMP1, UHRF1, ACY1, AFAP1L1, CYP7A1, SERPINA6, JUP, NUGGC, ANKRD22, MMP28, TMEM161A, RDH5, ACADSB, SCIMP, ZFHX3, RORA, TBC1D20, COMP, GNAZ, LRCH2, MND1, TIMM23B, ABCB9, RUNX1, TNFSF13B, PIEZO2, WDR76, ABI1, TET1, XRCC2, SLC25A13, COXFA4, BCAT1, INTS8, TRAF5, KYNU, CNTF, CLSPN, MTARC1, CD14, UNC5B, ACSM5, DDIT4, ABI3BP, CD244, PALM, MAN2A2, BTK, ECHDC3, CILP2, LCN2, ASIC1, GDF11, LY6G6F, SHLD2, CD1D, SHISA4, COXFA4L3, NDUFA1, GHITM, MBOAT1, BPHL, ADI1, CXCR6, ADAMTSL4, CCDC82, SLC33A2, TSPAN10, NOTCH4, ATRNL1, PRR5L, PRDX6, ISLR, COQ8A, ITGB2, FGD2, PLPP7, PLD1, USP1, COLGALT2, SERTM1, CYP2D6, IGF2BP3, IL18, SIK1, RNF157, HOGA1, DIO1, MYH14, CPXM2, HEXB, SNX24, WSCD2, CLYBL, NOX4, CCR2, MMP15, CRYBG1, KCNA3, PPP1R36, CHEK1, RBPJ, CYP4F22, KNTC1, RBP7, UNC93A, CD22, ITGB3, CLMP, NFATC2, PRAM1, NFS1, C11orf86, SFRP4, P4HA1, MGA, WNT9B, SPICE1, MTBP, ASPM, CD24, TRAPPC6A, CDON, GRK4, ITGA8, GPX3, ZWINT, SEPTIN14, PANX2, SLC39A4, CRAT, THSD4, C2orf72, BMPR1B, PTGES2, CLDN11, SAMD3, VPS13C, PGAP1, CD1B, C1QTNF4, TRIM38, ASS1, TBC1D2B, CCBE1, DAO, TMEM156, SPTBN2, TMEM61, CCSAP, ALG14, RAB31, COA4, AQP3, NXPH3, TCTN2, SYTL1, CIB2, TRIM36, CCRL2, PLXDC1, SATB1, COMT, MARK1, FBN2, AKR1B1, GALNTL5, DOK3, DNAJC12, PAPPA2, SLPI, VWF, MTSS1, PCLAF, DHODH, CD151, C3orf52, CD48, C19orf12, COL2A1, PRRX1, PXDC1, BCL2L11, PARK7, WNT2B, MYOF, C1R, WSCD1, HCK, MRC1, MCOLN2, LAX1, KIFC2, GFRA3, KIAA0930, LEP, EDNRB, CXCR4, SERINC2, DHCR7, DIAPH3, PTPN6, SFRP5, PDGFA, MLYCD, PHF20, C1orf122, ACOX1, GPNMB, SLF2, PCSK6, FRMPD1, TAGAP, SLC2A11, FCN2, KIF20B, NAV3, TRIM47, HPCAL4, FCRL1, AMDHD1, TMEM65, SLC6A2, DCLK1, SULT2B1, FKBP8, CHORDC1, HPS3, AGPAT1, EVI2A, MMRN1, C1QTNF12, SLCO4C1, CISD3, ABCD3, RGS10, SGO1, ARPC1B, KCNB1, ITK, ADARB1, DOK1, BAG3, DDX50, TSPAN33, GATM, MYH8, ATP5F1A, WFDC1, EDIL3, FANCC, TTK, HELLS, TMED9, KLHDC8B, RRP9, PYCARD, LAT2, GCNT1, MSR1, CDR2, ALDH3B2, PGLYRP1, PLAC9, DOCK10, SMC4, ECT2L, CDK18, SCD, FERMT3, PTAFR, COL14A1, ADAT1, LAPTM5, SLF1, BRCA2, BNIP3, PRLR, DZANK1, TLR7, FANCD2, REL, MYO9A, PLAU, CACNA1G, ABLIM3, MYBPH, INHBB, TIPE3, ACAD9, CALM2, UNC45A, EMP3, ABCB8, SAMD12, TCIM, ANKRD44, SGO2, LHPP, MTCP1, FABP7, IFRD2, CCDC179, AS3MT, ACOD1, IRF5, UQCRC1, CACFD1, ALPK1, FAM111B, RHOU, GLP2R, PDCD4, ANKRD13B, SPATA18, CCKAR, SERPINB11, FGF18, MDH1, ALX1, IL23R, STK4, ZMYND15, RIMS2, ACAT2, LRRC32, DNAAF8, JAK3, ENTPD1, SNCG, ATP7A, ARRB2, THEM6, ESAM, ANGPTL5, GAPT, STAT4, LRRCC1, PEG3, SLC2A4, TPX2, STMN4, MAK, LY9, GPR171, MYO7B, NME1, MMP16, JAK2, DKK2, DNAH14, IL16, NGFR, SH3RF2, CERS3, SLC35F2, SCG5, CEP135, GPR34, ASB16, DPYSL3, CYC1, CLDN5, ENG, AFDN, CENPA, LY86, ADA, OPRD1, KERA, SPINK5, IDS, BACH1, IFI30, CARS2, LAYN, CYB5R1, OCLN, SYT12, VTCN1, PIR, LONRF1, BMP2K, OIP5, PROX1, MSX1, MS4A2, SERINC4, SMDT1, KLF5, ZMAT1, ARHGAP9, CYB5D2, DCAKD, ACTN4, NDUFAF3, HABP4, TUBB4A, JCHAIN, TNFSF8, PSMC4, ALDOA, GFAP, RSPO2, STK26, MBP, COQ7, SCIN, CD9, SLC66A3, EEIG2, CDIN1, CTSD, ZNF331, FAM162A, ZSWIM6, COX6A1, PYCR2, PRR11, STMP1, C9, ANGPTL6, TMEM160, BICC1, FUT1, AKAP3, VPS28, NRXN1, CSAD, CLDN10, NEBL, EBP, NID2, RTN4, L1CAM, TEX261, GALNT17, BMF, TIE1, ALDOC, MAFB, MEOX1, RGL3, CD1E, DOCK2, TMEM215, USP5, XRRA1, CFP, DMTN, GPX4, SNTA1, ZBTB46, TBXAS1, ACACA, FERRY3, BCKDK, PDCD1LG2, PGD, ITFG2, PNPLA3, CCL21, PET100, ATP1B2, TCFL5, MOCS1, NAALAD2, PDE2A, RAB39B, CDK3, LTB4R2, SMYD5, CMKLR2, SLC8A1, PHLDB3, NDUFA10, KCTD12, VASN, PYROXD2, STK17B, NAPA, IL31RA, PCYT2, CLMB, TLR10, LYRM9, CCDC77, DHRS3, FAM221A, AQP9, DRGX, PROCR, KIF14, NDUFA9, GFOD1, RALGDS, SLC44A3, ANXA4, EFS, HELB, GNA14, RASGRP1, GVQW3, SRPX, SRRM3, DNASE2, LGI4, BRWD1, PI4KA, MBOAT7, CENPL, BLK, CENPI, NCKAP1L, SF3B5, PTN, SCN3B, RBP1, SHCBP1, TAOK3, SAMHD1, PTPRJ, EPHA3, KCNK6, SOWAHD, LCP1, PITRM1, COX5A, DPRX, CYP27A1, TOX2, RDH16, C1QB, CDKN1C, SYK, GNA15, SPIC, PGP, CIT, ROBO4, C1QA, LGALS13, LIMD1, CDS1, MKX, CHGB, HACD4, ZNF81, HNMT, ITGA11, THBS4, SYNGR1, MDH2, TMPRSS6, TMEM38A, CD3D, APOA1, COQ6, FAM163A, VASH1, CD53, HSPA12A, ESYT3, ATP2B1, ASIC3, NT5M, MCM4, MECR, NIBAN1, ZFP92, RUNX2, KMO, CCR5, COL25A1, RENBP, ITGA7, EVI2B, TLR1, ACTG2, KCTD15, PHTF2, INMT, TMTC1, DPP6, FRRS1L, CSF1R, DCN, ZNF385D, HDHD2, DPP4, YIPF1, SETBP1, CSGALNACT2, SH3GLB2, ACOX3, ALAD, GFPT2, SULT2A1, WDR19, COL11A2, MYOC, FMNL1, GAPDH, SCRN2, PLEK2, SV2A, GALM, CADM1, CYP7B1, CIAPIN1, E2F7, ZNF219, GPR68, RNF128, AKAP5, TIGD3, NEIL2, PCDHB7, FANCI, PRKN, ASIP, FNDC1, WNT2, SLC25A10, TNR, DKK3, NCF1, SLC24A2, NEMP1, PHYH, OGFOD3, NCS1, HEPACAM, NCAPG, SESTD1, PERP, ZNF488, NOP16, GRM7, NADK, SLC35A5, TSPAN15, CD300LB, TRAT1, AVPI1, UCP2, TIMM17A, GALNT3, GPSM2, LYPD2, SLX9, TTC7B, APOLD1, ATP7B, FRAS1, TPD52, LHFPL5, VPS26B, POGLUT3, RBP5, SEPTIN11, ABCA6, LMNB1, ADAMTS3, DBI, HTR3A, TLR4, EGF, LDHD, VASH2, FMOD, TMEM54, POLE2, MMD, CEP250, DVL1, IQGAP1, SLC27A2, CENPU, CD300C, GIMAP4, CDH7, PLK4, ACAD8, ENPP1, NEIL3, XPNPEP2, UBASH3B, CTHRC1, RFLNB, NFKBIZ, MARCO, GZMK, BLM, KLRD1, COL1A2, MYB, PDS5B, GJA5, NRSN1, HHIPL2, INTS2, PTPN3, HADH, GSTO1, KCNQ5, SPSB1, DCLRE1C, ANO3, CD96, EPYC, SLC6A12, PRRT2, NT5C3B, SHISA3, VCAN, AQP11, CDK2AP1, ARHGEF15, PLA2G4F, ELMOD3, KIAA0586, SEC31B, GRIN3A, EMP1, DHCR24, GPR35, CASTOR2, B3GNT2, TMPRSS3, IDH1, SEMA3A, IL13RA2, DCP2, LCP2, SMTN, ADAMTS7, LTBP1, SLC38A4, EZH2, IRF4, IL10RA, ACOT6, SLC4A7, JCAD, KCTD17, MAOB, RAB27B, MCCC2, COX8A, OSBPL3, DECR2, UQCR10, TMEM176B, EPHA2, JPT2, LMCD1, BUB1B, SPECC1L, REELD1, ME1, SRI, LVRN, BCAT2, GEN1, ASPNAT, IGSF1, AIF1, DHRS13, ALDH1B1, ABRAXAS1, H2BC18, CD209, ZFP30, ST3GAL3, ADGRV1, CD226, HSPA6, LRFN1, PID1, DENND1C, CTSO, RIMBP2, MMAB, C19orf38, MTUS2, RAD52, SLC25A1, HECTD3, S100A4, GAREM2, NPL, TDRP, TIMD4, MPEG1, CRABP1, BTNL9, ICOS, CFAP126, NCAPG2, SYDE2, UCK2, F13A1, PDE7A, NR1H4, SALL4, NEU3, CENPE, GRIK3, FBXO36, RFLNA, RSKR, NFE2L3, CFAP300, TRIM52, RBL1, PBK, MERTK, CRLF1, CALML4, VCAM1, BLTP1, AHCYL2, ZNF366, TNIP3, ADSS2, NR4A2, CEP128, DNMT1, GLI2, HCRTR1, PLCG2, CCDC28B, RTN4RL1, CDK19, FBN1, LPCAT1, NUDT2, PRR13, CHST1, TRPM6, TTC16, TYMS, DNAH3, OGDHL, MOB1A, NDUFA7, MTERF1, KPNA7, AACS, SRGN, FBXO5, TMEM200C, GINS2, VAV1, CD163, TRIM63, SLAMF8, KIF5C, RASGRP4, EPB41L3, PCDHA13, KCNMA1, PRSS12, BUD23, SEPTIN6, PHLDA3, GPBAR1, IRF8, ALDH1A1, MASTL, CTNNA2, TSPAN2, LIPE, TMEM238, B4GALNT3, EZR, PRCP, APH1B, SLC25A11, SLC16A6, NEFH, ECH1, ATAD2, NOS2, ST8SIA1, PIKFYVE, SPR, PLCB2, MMP19, TRPS1, CYTIP, EPHB6, CIP2A, CPNE2, LRP4, VDAC1, CLDN7, CEACAM16, SOX18, NDUFB5, CCDC159, MLPH, UBN2, SEPTIN5, GLCCI1, MCM6, ZMYND12, LYPD4, C1QC, IL33R, ARL4C, PDE1C, XCR1, XPO1, LRP1B, CCL11, BLNK, ADAMTS8, NR2F6, EPAS1, N4BP3, PRKCQ, PKM, C5, PADI2, PLCXD2, NRG4, CTTNBP2, TRAP1, SNRNP25, SLAMF9, FOXRED1, COA3, EGR3, SLC24A3, GJA10, MMP25, POC1B, A2ML1, UBL7, TNFAIP6, DLL4, ZGRF1, NAAA, OSTN, RLN3, ATOH8, TACR1, SERAC1, COXFA4L2, SSUH2, PAH, CD4, SLC60A1, SCN3A, KRT7, S100A1, SVIP, ECSIT, CCNA2, AIFM2, INPP4B, UCHL1, PARVG, SEZ6L2, HES4, ARHGAP31, FYB1, GRAMD2B, SHTN1, PRSS35, CADM2, MDFI, SAMD4A, NOVA2, REXO2, CFAP70, TRAF3IP3, TKT, SLC9A7, ABCA4, HOMER2, GAREM1, CCDC39, HHLA2, DNAJA3, LRATD2, RHBDL3, P2RX5, IQGAP2, FCGR1A, BMP5, CYBB, STEAP2, ELAPOR2, DLAT, HLCS, LGALS2, PARVB, SPHK1, IYD, CIDEC, KBTBD8, SOD1, CA3, PGR, GAS7, SPG7, KBTBD11, RASSF2, CD44, OTULINL, DSCAM, PRKCB, RASIP1, CCDC14, ACTR3, HSBP1, TTC12, STXBP5, ECHDC1, RGS9, TMEM143, STON2, NEURL3, CFI, CALR3, ADAMTS14, HK2, RSRP1, CRISPLD1, PRDM8, BCKDHA, EPCAM, CENPF, TUFM, TOLLIP, CEP170, LSAMP, GOT1, HSD17B6, ANKH, DMRT2, COX4I2, UST, C1QTNF3, ADAMTSL5, ISOC2, NQO1, SP4, PRDX1, MATN4, FAH, CARMIL2, GPLD1, P2RX6, CENPH, PSMD2, PEA15, MS4A10, PTPRO, IL18R1, MYO1C, FIRRM, TMEM53, RYR2, EFNA1, PC, FTO, STAR, ATP5F1D, TNFSF9, AMBN, NMNAT2, USF2, ECI1, COL23A1, RNASE6, CYSTM1, GAS2L1, NDUFB11, PMVK, PRDX3, PTPN22, SLC25A23, CYTH4, FLNC, ACOT8, AMELY, MTFR2, ZSCAN25, PLA2G6, TRABD2B, EPHB2, RHOH, CRYAB, MREG, EIF4EBP1, OLFM1, CILP, DAPP1, STXBP2, ARG1, CEP95, CHPT1, ADORA3, TLR2, SLC25A39, ADCY6, NPSR1, NRK, TALDO1, FUT8, GPC1, BMP1, MRPL40, ORC1, LGR5, TTC39A, MARCHF1, SLC24A4, GRID2, C2, NT5E, FAR2, CD84, CHODL, OBSL1, ALX3, ZDHHC23, ELOVL5, QDPR, ADORA2B, CD320, P4HA3, BARD1, NDUFV1, GPR4, HAVCR2, SHISA2, TAFA3, LPXN, PCDHAC2, SPAG8, BLVRB, TLR9, PRC1, TMOD3, TNFSF15, PFKM, TGFBR3, PPIP5K1, NDUFB9, TINAGL1, CD86, SLC25A20, PIK3CD, DPYSL5, ZPBP2, AFF2, ANKRD24, SCGB3A2, SLC35D3, MAP3K15, YIF1B, CNGA4, ADAM28, DDC, GALNT5, ACSF3, CDCA2, C3, MAPK11, RAB11FIP5, TOX, ANGPTL8, PSIP1, TEPSIN, PPM1J, EPN2, IGSF10, COL13A1, PLEKHH1, FAM111A, WNT11, AIFM3, THBS3, CTSS, UQCRQ, DTX1, CYBA, ABCA1, WDR90, MAPRE3, FITM2, SRD5A1, ELOVL6, PCCB, SPACA9, CCR1, FUNDC2, ITGA4, CES5A, DNAH11, COL21A1, IL36R, GJA4, LRRC25, RAP1GAP, HIGD2A, SDR16C5, TNFSF4, EDAR, RHBDD2, SIT1, EHBP1L1, DOCK4, TANC2, TMEM245, PCK1, KIF1C, KCNE3, EMC10, MCUB, CFAP90, RAPGEF6, PDHB, SLC18A1, SLAMF7, SEMA3D, SHROOM1, RHPN1, PSPH, FAM131C, NUDT16L1, ENO1, IDO1, AMPD3, MTG1, KIF11, PPP1R3B, EGFL6, STK32A, ETNPPL, SHOX2, NXPH2, TREM2, C7, JAML, CAPS, EME1, CADM3, NUF2, FASN, GPAT4, MFAP4, NCF4, EYA4, GPR18, GREM1, PRDM1, PI15, TLR3, TMEM59L, ANKEF1, GABPB2, RSPH3, TMEM176A, ASPN, GCNT3, LY75, POU2F2, STKLD1, TMEM120B, MMP8, MCRIP2, REV3L, KYAT1, GZMA, TNMD, SPI1, AXL, BCL11A, ACLY, CD2, CDK1, LOXL3, ELOVL4, PEG10, CDC14A, EFHD2, CRTAC1, FBP2, DLK1, CAPN8, HDAC9, ZWILCH, PTGS2, TIAM1, ZFYVE28, PTBP3, ATP8B4, FAM131B, ADGRD1, OLFML2B, MR1, MGAT4A, SDHA, POSTN, MLH3, ALDH1L1, GPD1, PPP1R16B, MCTP2, PLIN4, PRPSAP1, MEDAG, STOML3, NDUFS3, GABRA3, DHRS9, CDKN3, SYNJ2, UGGT1, SLC17A1, TMEM88, GATD1, STIL, KLHL11, CNTN1, COL6A5, FABP3, CRTAM, LYVE1, TLCD3A, PLXNC1, PLA2G3, SENP1, MFAP5, SIAE, EHD2, ATOX1, SPOCD1, WDR17, STARD6, RASSF5, SLC16A9, CNMD, NEDD8, ASB3, TYSND1, ABCA8, UGDH, ACTN2, ATP8A1, WNT5A, PIF1, MAST4, THRSP, MAP3K5, CLCN4, COX6A2, TLR6, SERPINB8, OAS1, AP1S3, SYT13, NR1D1, COL8A2, DIPK2B, NLRP3, C6orf163, THEM5, HDHD5, KIF15, KCNS1, ABHD1, ECE1, RSBN1L, PIWIL4, MAMDC2, PSD3, CD247, CCL25, ALMS1, ATP5MC1, SPON1, SPHKAP, PAX1, DHRS7, TRIM29, CMKLR1, ZDBF2, MCTP1, TRIM2, APOO, ADAMTS19, ZNF322, DDAH1, AP3M2, CAPG, MAP6, LGALS3, FAM234B, DDB2, SLC16A11, MAPK13, CBLB, RETSAT, PKD2L1, S100A6, SLC6A17, APLN, RXRG, ACSS2, MNDA, HPSE, DAG1, HTR7, PODXL2, CRYM, GART, MLF2, PPIF, CYP1B1, PI16, HPDL, GDF10, ESPN, ATP5ME, MFNG, IKZF3, RMI2, CYB561, PPARD, METTL27, PCOLCE2, OGDH, BCAM, ALPK2, TENT5C, FBXL2, HRCT1, ADCK1, FHL1, DBNDD2, STAMBPL1, POLQ, FAM180A, GJC2, AOAH, UNC45B, E2F8, GPR176, TC2N, LYZ, NDUFA11, KCNK12, MTHFD2, TMEM236, SH2D1A, SPAG17, MICALL2, EPHX1, RGCC, INPP5D, RCSD1, WEE1, HEYL, TRARG1, CPZ, NDUFB2, GCK, NGF, NKD2, ARAP2, MAGI1, COL11A1, NWD2, RAB27A, UBE2D4, OLFM3, BACH2, BHLHA15, ADGRG2, LPAR5, SLC9B2, DOCK8, CXCR3, KCNMB4, WNT10B, SYNJ1, ANGPTL1, CYB5R3, STEAP3, TMEM266, CHCHD10, FASLG, WNT16, TPR, NLRC3, ACE2, ISM1, ADH7, NTF3, PARPBP, TMEM163, GPM6A, SLC46A2, FGF1, COL5A3, ROR1, FAXDC2, STUM, OPLAH, MGLL, WFS1, ZSWIM1, GINS1, LIPM, CHMP6, NUPR1, IRGQ, CLPSL2, BMP7, PINK1, ERCC6L, HSD17B4, BCAP31, PCSK1N, ADAMTS17, C1S, MMEL1, BPI, WWC1, MN1, ALDH5A1, EOMES, RET, STRIP2, FOXP1, ESRRG, KANK3, HSPE1, DMAC1, DSC3, ADAMTSL3, SLC1A2, GOT2, BRWD3, SFRP1, SOCS3, PCDH1, VAT1L, TMEM67, PIK3CG, FCRL3, TFEC, GRM5, DUSP15, ANKRD66, GPR65, CMTM5, SMIM35, TRIM68, ETFB, NAXE, SERPINB10, KIF4A, CERCAM, EPHX2, DRD2, CCDC191, ECM1, PTGR3, CD180, KCNJ16, HSPB1, MACROH2A2, ANO1, OGT, TRPV4, P2RY13, SPOCK2, FHIP1A, FAM180B, SGSM1, GPR174, UROS, PLXDC2, GRIK4, MAN2A1, CYP4B1, GSG1, GPT2, TNN, PUSL1, ETFDH, GUCA1B, ECHDC2, EVA1C, BEND6, PGLYRP2, MET

Column: 41598_2024_78054_MOESM1_ESM.xlsx-Table_S4-Unnamed_1
Genes (540): FBXO48, CYB5A, IGSF10, TUFT1, C14orf132, CLSPN, SC5D, SMPDL3A, SRPX, TFCP2L1, FZD8, DPYSL3, ABCA9, SLC5A4, MAL2, TTC39A, SOD3, WFS1, CYP2D6, PLCD1, SLC6A8, EPOP, ITIH1, HIF3A, PHLDB3, ACSM5, RGS22, SELENBP1, CRISPLD1, ACSM3, ZNF711, ATOX1, FGF11, MAD2L1, SULT1C2, CYP1A1, SYNPO2, ABCD2, DVL2, ESR1, AARD, DACT1, DUOXA2, UNC93B1, GRHL1, JAKMIP2, CSPG4, SYNE3, TMEM213, EFR3B, TK1, LTBP2, IGFBP5, B4GALT6, LPCAT1, CDR2, RBP5, TRIM16, MIGA1, ARSG, CDC20, TTC12, HSPH1, SLC39A4, EPM2A, RBP1, SCG5, ELOVL2, ORAI2, GCLM, DNAH14, SMPDL3B, TTC7A, EEF1A2, PLA2G3, ADGRG2, AK8, TMEM9, LMNB1, DAPK1, PKDCC, BICD1, WSCD2, COL6A6, SHROOM2, EPSTI1, SH3GL2, ZBTB12, FHDC1, NPTX1, GCK, HOXC10, BTC, ZNF786, PTN, SLC17A1, NLK, C9, SLC16A11, ALDH2, LGALS12, FNDC1, FABP7, PID1, VCAN, DUS3L, GALE, ANGPTL1, RPS9, AKR1C8, ENGASE, NAV3, ALPK2, AVPR1A, SEMA5A, HOXA9, SOCS2, PEX11A, MCM2, UHRF1, SYBU, PIK3C2G, CYP4B1, TXLNB, TNFAIP6, SPOCK1, BEX3, GSTK1, VPS37D, PDE4B, DLG4, GFRA3, GPC6, UEVLD, EGFL6, TENM4, SLC45A4, CCL4, PRSS12, ZNF696, NT5C3B, PRKX, TTPA, RACGAP1, POGLUT3, ACKR4, MAPT, MST1R, TMEM52, MCM3, REXO4, RGN, KPNA2, CDKN1C, CA3, TUBA8, MATK, ASPM, COQ10B, SSC5D, SHISAL1, TFB2M, PAX1, SIAE, APC2, DOP1B, TMEM54, UPF3A, RORC, BEND6, CHAC1, SRD5A1, UCHL1, RHPN1, SMPD2, DDB2, H2BC21, TAFA3, TRAF5, SPHK1, WNT5A, AKR1B1, DUSP6, SLPI, HSPA8, SLC16A2, SLIT1, MAP6, STMP1, SDC1, POP7, EFEMP1, SERINC5, MCM10, PTGDR, RCOR2, EVPL, ELN, HPDL, P2RX6, PLAG1, LGALS8, S100A12, CDCA5, BMAL2, MREG, PBK, RHOU, LDHD, LTV1, HPCAL1, PCDHAC2, PCBD1, INPP4A, HHIPL2, TSHR, LONRF3, HYI, CENPU, TMEM71, NTN3, LRRC8D, TST, BEX1, HOOK2, UHMK1, VMA22, MS4A7, UBE2T, CPT1A, PARVB, E2F1, TACR1, GLIS1, RIMKLA, ADAM7, WWC1, UBTD1, RAP1GAP, LRRC17, P2RX5, THAP12, DLGAP1, ANKH, SMAD7, BMAL1, MX2, ATAD2, EDIL3, RHOF, LTBP1, C14orf93, CKAP2, KIF23, KCTD17, DNAJC24, UCP2, SAT2, PHLPP2, KLHL25, CYS1, DUSP10, CRYM, MICU3, LYPD2, CLCA2, NEBL, LY6E, DGKB, NNT, TECPR1, TP53INP2, PHYHD1, PI15, SMOC1, MCM4, ADCYAP1R1, SGF29, CKAP2L, COLGALT2, FBXL2, F5, TCN1, IRX3, CELSR2, UBE2S, ABCA4, RFX2, DDAH1, PIM3, DPEP2, ARSD, FST, HSPA13, EMILIN3, MAGIX, ADGRV1, DCLK1, COL8A1, GPX3, RPS6KL1, SFRP1, HABP4, KAT8, S100A8, ENDOG, SMAD6, RBP4, PROM1, LSAMP, NIPA1, SPTBN2, SGSM1, SLX9, CAMK2A, H2AC6, KIF4A, TTC38, POLE, ACAD11, CSDC2, EFS, GCLC, GPD2, FGB, HOXA10, CIMIP4, BUB1, MR1, SPC25, P4HA2, CHODL, MST1, SPRY4, SLC43A1, DUSP4, GPR39, TSPAN33, CPAP, SLC16A3, SH3BP2, RDH16, SPINK5, UNC13B, MMRN2, CCNB1, KCP, PPM1J, GRIN3A, ESYT3, ENTPD4, COL4A6, ADAMTSL3, ASIC1, FN1, FLNC, SCRN2, CAMK1, TMPRSS3, COL21A1, TOP2A, C5, AGMO, MMP23B, ALDH1A1, ARMCX1, CKM, ZNF579, FAM151B, LYNX1, SLCO1A2, MCTP2, CAPN8, SLC35D4, PSME4, PRDX1, YEATS4, P2RY2, CHD5, PRIMA1, ARFGEF3, NUSAP1, PRDM6, FAM163A, BOK, INHBB, MYEF2, MME, TCEA3, TXNRD1, PPP2R1B, MMD, ADA2, ABCB6, TFPI, TTLL12, ZBTB16, MARCHF3, MEST, TPX2, TOM1L1, LGMN, ALDH3B2, NPL, B4GALNT1, LHFPL5, DNASE1, CHRNA4, OAS1, BCO1, EPHB6, LIPG, ADAMTSL5, PCBP2, SRXN1, BGN, KCNQ1, CPNE2, ASTN2, LRIG3, HDGFL2, EMG1, AOX1, PANX2, DHRS7C, RYR2, PKIA, ADCY2, NDRG1, GBP5, PRTFDC1, ANGPTL8, CYP4F22, ELAPOR2, ANLN, B3GNT4, TTC16, PCDHB7, SYT11, ABHD3, SLC25A16, CFI, RAB3D, ACOX1, RNF157, COX17, KIF22, DYNC2I2, CENPF, SH3BGR, GDF11, PCLAF, NCF2, DPP6, ATP6V0A4, ESPL1, RHOQ, TGFBI, PAQR6, FAM43B, GJA5, IL13RA2, SEMA4B, GAREM2, GPR153, FICD, TMEM182, ZNF692, NEDD4L, NMRK1, CRYAB, CYP4V2, SARDH, RO60, MTMR7, CHST9, COL6A5, TMEM231, C1RL, FANK1, FMO3, ACADL, IKZF4, MSMO1, HOXA2, SIX1, MUTYH, ASIP, IL6R, PRRG1, OBSL1, DHDH, GJC1, NARF, SNX19, AVPI1, STXBP2, LRRC7, IL2RA, PHKG1, DDC, VASH1, IGFALS, CENPM, FANCD2, SLC9A9, NEIL2, PSMD14, CEACAM16, COL27A1, RAD52, C14orf39, GSDMD, MAPK6, JPH4, SPSB3, ETNPPL, PCSK6, LINGO4, NDC80, ZNF367, HOXC4, KIF11, SHCBP1, PCSK1N, GZMH, FADS2, LRP11, LARP4, ABHD17C, PSMA5, BUB1B, FFAR4, CHAD, FBXO10, COL14A1, CILP, SAMD11, PYROXD2, NQO1

Column: 41598_2024_78054_MOESM1_ESM.xlsx-Table_S5-Unnamed_1
Genes (86): COQ4, SCML4, SLIT1, DPM2, NTNG1, TTLL12, MAL2, CHGA, LAMB3, REC114, CA3, TMEM139, ASIC1, SH3GL2, ARSD, H2BC21, CLIC5, ASB4, RO60, DCHS2, KRT7, EMG1, PLXNC1, CHRNA4, MFAP4, HAP1, DHDH, HK3, TUFT1, MORN3, LHFPL5, RNF157, SPOCK1, ZFY, CDO1, LIMCH1, GPX3, GABRG1, PPP4R4, RDH16, SH3BGR, DNAH14, NKD2, TSPAN33, CLDN10, SLPI, COX7A1, PCDHAC2, PHKG1, PCOLCE, POGLUT3, PAQR6, IL13RA2, MATK, DDAH1, PLEK, TUBA8, WWC1, CLU, MCTP2, LGALS12, MGST2, MR1, NDRG4, F5, SELL, EMILIN3, MVP, C1RL, GLRB, HOOK2, PYROXD2, RSPO3, PLEKHA2, SERPINE1, SLA, CYP1A1, TAFA3, P2RY12, SHTN1, PROM1, ANO4, AKAP3, STC1, PRLR, B3GNT3

Column: 41598_2024_78054_MOESM1_ESM.xlsx-Table_S26-Table_S26_Primers_sequence_for_quantitative_realtime_PCR
Genes (12): STC1, ME1, CA3, MEDAG, LAMB3, CPZ, LGALS12, ALDH2, SCD, CDO1, SLPI, GAPDH
